Paper: PMC11699985
Gene lists read by software from the paper's tables and supplementary files (Rummagene). Names were converted to human gene symbols, whatever the organism studied; row order is not kept.

Column: 9517735.f3.docx-0-Gene
Genes (43): ABCC9, AGTR1, AKAP9, ANK2, CACNA1C, CACNA2D1, CACNA2D2, CACNB1, CACNB2, CACNB3, CACNB4, CACNG4, CACNG5, CACNG6, CALM1, CALM2, CASQ2, CAV1, CAV2, CAV3, DPP10, DPP6, DPP7, DPP8, DPP9, FGF12, FGF13, GJA5, GPD1L, HCN2, HCN4, HEY2, IRX3, IRX4, IRX5, JPH2, KCNA4, KCNA5, KCNK1, KCNK2, KCNK3, KCNN2, KCNN3

Column: 9517735.f3.docx-0-Gene_1
Genes (33): ABCC8, KCND3, KCNE1, KCNE2, KCNE3, KCNE4, KCNE5, KCNH2, KCNIP2, KCNJ10, KCNJ2, KCNJ8, KCNJ9, KCNQ1, KCNQ2, PRKAG2, PXDNL, RYR2, SCN10A, SCN1A, SCN1B, SCN2A, SCN2B, SCN3A, SCN3B, SCN4A, SCN4B, SCN5A, SCN7A, SEMA3C, SNTA1, TBX5, TRPM4
